Paper: PMC4034698
Source: Rummagene, which extracts columns of genes from supplementary tables. Genes are given as human symbols even where the study used another organism, and not in the table's order.

Column: v1.xml-Table_1-Gene
Genes (8): TRPM1, TRPM2, TRPM3, TRPM4, TRPM5, TRPM6, TRPM7, TRPM8
